Paper: PMC8575792
Source: Rummagene, which extracts columns of genes from supplementary tables. Genes are given as human symbols even where the study used another organism, and not in the table's order.

Column: 41598_2021_Article_1148.nxml--Chr
Caption: Of these, blood and liver samples from 8 children shared identical variants (BA009, BA016, BA0**3**)  Identical variants detected from blood and liver samplesBCORL1UBQLN2RAPGEF4p.Met876LysBCAR1FOCADp.Asn392HisZNF41ARSFp.Thr708AsnINVSp.Asp89His
Genes (10): AMER1 ATRX BCOR CCDC136 IRS4 KIF4A OCRL PHKA1 POF1B THOC2

Column: 41598_2021_Article_1148.nxml--Gene
Genes (8): ARSF BCAR1 BCORL1 FOCAD INVS RAPGEF4 UBQLN2 ZNF41
